Gene lists read by software from the paper's tables and supplementary files (Rummagene). Names were converted to human gene symbols, whatever the organism studied; row order is not kept.

Genes (74): H2BC9, H2BC17, CFL1, RUNX1T1, GAPDH, H3C1, MYB, E2F1, FGF2, CCNB1, H2AC12, H3C6, BTK, H2BC21, H3C2, H3C13, IGF1, PARP1, PPP1R12B, THBD, GLI2, KLF2, PTGS2, NPR1, TRAF1, BAK1, ORC1, CDKN1A, GSN, H2BC13, RRM2, PDHA1, H3C10, ITPKB, PKMYT1, LIN9, LDHA, EGF, HSPG2, SFN, H3C3, THBS1, EIF4EBP1, S1PR1, CD36, H2BC26, TGFBR2, LAMC3, VCAM1, H4C15, STEAP3, FEN1, EFNA1, ARRB1, MYL12B, PDGFRA, TERT, SMAD3, E2F2, ETS1, H3C7, IRAG1, JAK3, IRAK1, YWHAQ, HSP90B1, H2AC13, H2BC15, H2AC14, HMGA2, YWHAZ, H2AC11, PLCG2, H2BC12
Column: Supplementary_Data1.xls-string_interactions-Data_S1_Protein-protein_interaction_analysis_of_93_target_genes
Caption: built a PPI network based on the diverse modes of action (Fig. 7 and **Data S1**)  Supporting Data

Genes (73): H3C13, MYB, H2BC26, GLI1, IGF1, EGF, H3C10, H2BC9, H3C3, GAPDH, MYL12B, IRAK1, SNRPD1, THBS1, GLI2, CCNB1, PLCG2, CFL1, JAK3, H2AC8, PKMYT1, FGF2, S1PR1, H2AC13, LIN9, SFN, E2F1, H4C15, TERT, C7, TPM3, H2BC12, PDE3A, H2BC15, RFC2, PLCE1, ARRB1, PTGS2, CDKN1A, KLF2, H2BC13, ZBTB16, PLA2G4A, CSNK2A1, LAMC3, PDHA1, H2AC14, ITPKB, RGS2, ORC1, GSN, ETS1, H2AC11, H2AC12, H2BC17, H3C1, FEN1, H2BC21, TGFBR2, H3C7, H3C6, SMAD3, EIF4EBP1, YWHAZ, PDGFRA, YWHAQ, VCAM1, CD36, RRM2, PARP1, E2F2, ARHGEF6, ORC6
Column: Supplementary_Data1.xls-string_interactions-Unnamed_1
Caption: built a PPI network based on the diverse modes of action (Fig. 7 and **Data S1**)  Supporting Data

Paper: PMC7550980
